Gene lists read by software from the paper's tables and supplementary files (Rummagene). Names were converted to human gene symbols, whatever the organism studied; row order is not kept.

Genes (5): GAPDH SULT2B1 SMC3 SMC1A SCD
Column: CTM2-14-e1587.nxml-TABLE_3-Name

Genes (21): SLK HSPA5 SULT2B1 LAMA3 KLK6 ITGA2 CALB1 CEACAM6 MT-ND4L EZR DSG2 SPTBN1 AHNAK LMO7 AKAP12 EMP1 LAMC2 CYP3A5 S100A4 KLK10 DST
Column: CTM2-14-e1587-s006.xlsx-Sheet1-DEGs_of_epithelial_cells

Genes (565): AKR1C1 FUCA1 ROR2 MYADM NAPB APOB CILP SPZ1 TPM2 CYTL1 PGAM1 MICALL1 C9 PANK4 MYL5 PI16 OLFML3 SENP5 HOPX C4BPA CTRC INSR ANXA1 TBC1D1 MDP1 AKR1B1 DHRS9 APOM C7 CFL2 RRAS CXCL12 MYLK NCS1 SVIL CA2 HMGCS2 ITGA5 GLIPR2 SGCE ATL1 DSTN NPTN EPHX2 DMPK ENO2 C6orf47 SSPN TMOD2 TNS2 S100A6 ITGA11 ALB SSC5D PRKAR2B CELA2A CFHR3 CCT6B GC IFIT2 CMA1 SQOR NSD1 FBN1 SCD5 CKM RAB6B NIBAN1 SLMAP PALM CCDC91 SCRN1 CYB5R1 HPR CMBL GOT1 RARRES2 APOA1 EIF4G2 TPPP3 TMOD1 GBP2 S100A4 PTGR1 GNG5 SMPDL3A ITIH4 CACNA2D1 PTGIS TGFB1I1 SELENOP CRYAB CD177 BLVRB RBPMS DLGAP4 RBP4 MDH1 KNG1 SCN7A NCAM1 SNTB2 GNG12 THBS4 PLG CKB CCDC9B TAGLN TCP11L1 SNCG TUBB2A PFKM CBR3 FHL1 SAA4 COL3A1 CLDN2 LGALS1 KDM6A GSDMB PRELP GPX3 CAMK2G CRIP2 GSTM3 VTN ITIH5 SCYL2 CRABP2 AIF1 CFI C6 CLCA1 F2 SERPINC1 RAB23 UFSP2 RGS10 GYG1 GBA2 CDC42EP4 SYP APOA4 CPB1 JPH2 SERPINA1 LIMS1 RBSN DCHS2 MYL6 CYBA ABI3BP PTK6 GSN ATP2B4 HSPA2 GCNT3 SYNC COL6A2 PLA2G4A SCGN CPA3 XIAP PCK1 OXCT1 TNXB PRKCA METTL15 RNASE2 NRP2 GRHPR AKNA CCDC93 SERPINA3 PURA HLA-DPA1 PLAC9 DMBT1 SULT1A1 PLTP ALDH1A1 PPP3CB DAG1 SIRT2 CD59 ANXA6 CORO1C TBCEL LAMB2 HMCN2 LAMA4 TNS1 LAMA2 CPN1 GALT ACTN1 AZGP1 ACADS SEPTIN6 SNCA GNPDA2 SYN2 PARVA TAGLN3 AGT MAOA IGFBP2 PDLIM7 PHPT1 ARHGEF37 DTNA CRAT HSPB1 GDI1 SYTL2 GAL VAT1 APOA2 DNAJB4 CSRP3 SYT5 MYO1C C5 SERPINA4 SMG7 PPP1R12C MAOB HDHD2 ACYP1 AMY2A HSPB8 TTR PCP4 WDR1 CPNE1 SORBS2 PACSIN3 CD163 LMOD1 COL1A2 TES FCGR2C HPX PARVB MRC1 TPPP COL5A2 STXBP1 SERPINF2 INPP1 NID1 TTC22 LUM JAM3 CLCA4 AHNAK PRKCB PRPH MOXD1 ACSL1 HBG1 ARSD UBXN6 LPP POSTN REG1A SERPINF1 MYL2 HK1 GCG CLIC4 GSTM1 KCTD12 INA BAG2 MYH11 P2RY10 IFI30 OLFML1 SOD3 ACADM ATL3 PRKACB DPT SERPIND1 LSAMP BAG3 AK1 MRGPRF PRKAR1A EHD2 ITGA1 SPART F13A1 TOMM40L HLA-DRB1 FLNC EMILIN2 UGT1A10 CAP2 DPP6 AHSG GAP43 FCGBP GNAQ ATP5MJ RNASE6 COL14A1 DHRS1 CNN1 CALB2 PFN1 CRP COL6A1 CCDC154 HPGD GNAI1 TCEAL3 CAV1 PCDH12 APOC1 ILK COL28A1 SPON1 TLN1 F13B ITGA7 C10orf67 SPEG FOLR2 C1R ETFDH HSPA1B CAMK1 CHGB PLCD1 AFM SLC27A4 CLEC3B TMEM35A F12 SCG2 CAB39L C8orf58 CAVIN2 A1BG PALLD FABP3 FABP4 ADH1B MYH7 NT5DC3 CAVIN1 FERMT2 SULT1A2 C3 APOE PRUNE2 CLC WFS1 PTDSS2 PDLIM3 DPYD PGM5 IRAG1 COL1A1 CFH C1QC GNAO1 LAMC1 INPP5K PCSK1N EHBP1L1 FECH ITGB1 SELENBP1 APCS MAP1A SDHA APOC3 EXOC6 FAM9B SAPCD2 CALD1 IAH1 OSBPL1A COL6A3 CFB CADM3 CD209 CRMP1 JAM2 RBP1 SIK3 TSLIG3C ABRAXAS2 CSRP1 EPHX1 LIMS2 CA12 C8G SYNPO2 DMD ANPEP DPYSL2 DES FN3KRP TINAGL1 ADH5 DYSF PCP4L1 ADA2 ATP8B3 LIAT1 RPL22L1 VWA1 ASPA LAMA5 CA4 PTPN18 POTEF HP CAVIN3 CD163L1 MATN2 SGCD L1CAM FABP2 SOD1 ACTA2 CP DCN TPSAB1 CZIB SBSPON GSTM2 TUBB3 PLIN4 RRAS2 RBP5 PBX1 CCDC88B KANK2 ATP5MG NEXN FABP1 CELA3B HSPG2 FLNA CBR1 DPP4 C1QB GNB4 GUCY1A1 MFAP5 LHPP EIF2D LBP BST2 PTBP2 AQP1 LANCL1 SEPHS2 VAT1L SLC25A12 HSD11B2 UNG FGF2 BGN JCHAIN AGO3 PTPRF CAND2 SH3BGRL HSPB6 AKAP12 TRADD RSU1 RAP1A CHGA PON3 GDPD3 SFRP1 PRKG1 S100A13 FN3K LRG1 AKR1B10 UCHL1 SERPINA6 OGN C1S SERPINA10 SYNM TXNIP EMILIN1 AHNAK2 C8A PGLYRP2 TPM1 PON1 ACOT1 PDE5A VCL MYL9 BLVRA CD55 MCM8 UGDH PTGS1 TNC PDLIM4 PTGFRN KTI12 HSPA12A CLU BIN3 LDB3 TF DPYSL3 NEGR1 SLC8A1 EHD1 EML1 SMTN GSTM5 PCYT2 PPP1R12B HYI COPS7A KCNMB1 ADH1C HSPB7 SAA2 A2M TUBB6 DUSP3 MYL3 ZYX ARL8A PROS1 ARRB1 NTM MXRA7 CRIP1 BNC2 OBSCN APOH SORBS1 C1QA PPP1R12A NXPE4 PPP1R14A SERPINA7 CRYL1 SULT2B1 NT5E C8B LGMN ANK2 ENTPD1 NCAM2 MYH6 ASPN AOC3
Column: CTM2-14-e1587-s006.xlsx-Sheet1-T1-T3_vs_N1-N3

Genes (407): NDUFA5 C7 KYAT3 EFNB2 HPGD AZGP1 KCNMB1 BLVRB APOC1 GSTA1 LGALS3 AGR3 ATP6V0C COX6B1 SULT1A2 ATP5PF ATP8B1 SPINK4 SDHB FMN1 ERN2 ZG16 PCSK1N SERPINC1 RBP5 OLFML3 SERPINA6 ITIH2 FCGBP NDUFS8 S100A14 NXPE4 PRPH ANK1 CFHR5 TXNDC9 MUC5AC FGG SPON1 KLKB1 NDUFA12 RNASE6 ANG ATP5MJ SPTA1 MYO1A ITIH4 MFAP5 CD177 SLC44A2 APPL2 SYN2 NSD1 BNC2 ST6GALNAC6 CRACR2A APOA2 CA1 CHST5 ACOT11 CPE TMEM14A APOA1 HBB ITIH1 GALM CD9 C4B_2 FAM162A SERPINA1 AOC1 RNASE4 CISD1 NAAA PPL GPX3 OLFML1 PLD3 SNCG ATP1B3 GAP43 MFAP4 KRT20 MUC12 ENDOD1 ABCA8 INA UGP2 LGALS4 OBSCN MAP1B DMXL2 FOLR2 SMPDL3A SYT5 SCN7A DCXR SLC4A1 GSTZ1 ITLN1 GSTM3 ATP2A3 SERPINA10 GNG12 SFRP1 PDXDC1 HBD CFB LUM TMEM35A GNE RAB27B L1CAM CHGA ADH1C NDUFV1 AKR1C3 HBA2 TSPAN11 AQP1 TMEM236 GALNT3 BICDL2 NEGR1 F13B SULT1A1 SERPINF2 SLC4A4 PLS1 IQGAP2 CA4 COL28A1 CLDN7 NQO2 FBXL8 CMA1 SLC44A1 VTN CCDC178 CLIC6 EPHX1 TM9SF2 GAL SULT2B1 AKNA TTC22 NDUFA2 NDUFV3 GPNMB VILL COXFA4 KDELR2 AIG1 GCG HFE ISOC2 NIBAN1 NCALD OSTC WFDC2 NPC2 PLCD1 TSTD1 CXCL12 GC LRG1 PCBD2 FABP4 SPTB DPT CST3 RPGRIP1 MAOA ALB PRKCA B3GNT7 MATN2 PI16 JCHAIN AKR1C1 NDUFC2 CRYAB CALB2 APOC3 CEACAM7 MGST3 APOH ACO2 CYP27A1 FABP3 CD151 HRG ASPA COX6C A1BG ABO ECHDC2 F13A1 FHL1 FAM9B NDUFA7 PRDX6 SCGN OGN ADIPOQ THBS4 FMO5 CA3 GRN HLA-DRB4 PLG LDB3 SERPING1 GOLPH3L NDUFB8 SELENOP ABHD14B HAPLN1 SPZ1 PRELP CAMK2G CRYM COX5B MUC4 PGLYRP2 NAPRT AAMDC FABP2 GFPT1 MGST2 RBKS AGT B3GNT6 F9 ERGIC1 TSPAN7 UGDH COL14A1 CD36 CMBL ATP2C2 C19orf33 VKORC1 REG4 CLCA1 TRPM4 ARRB1 TTR TF CPN1 PAM AKR7A2 KLK1 CTSZ TCEA3 ATP5MG RPS4Y1 APOE DHRS11 PRKAR2B APOD CD163L1 MPC2 NDUFA3 MCEE AGR2 FAM3D ASAH1 PLIN4 HINT2 ETHE1 ANXA13 CP FUT3 NCAM1 UGT2A3 MFGE8 CPN2 BCAS1 MT1E CAPN5 EPB42 TMSB4X PCDH1 SYP SLC26A3 GLRX PLAC9 KCTD14 CA2 HSPB6 PCK1 CPA3 APOA4 ABCC3 CNNM4 CFHR1 KNG1 MDP1 SRI PLLP GIMAP2 C4A PPP3R1 CLU NDUFS6 GPT ASRGL1 TMEM205 GOLM1 ENTPD5 UGT1A10 COX7A2 APCS AHCYL2 MUC5B HSD11B2 KRTCAP3 HIBCH TP53I11 PLTP TPPP3 UCHL1 ORM1 ZNF648 COX7C CD5L MUC2 CES2 APOM AFM CFHR2 S100A10 SMG7 TPSAB1 JAM2 SERPINA3 ABI3BP SLC26A6 NXPE1 B3GALT5 TAGLN3 NDUFA11 BCAM TNXB NANS HPX COL6A2 CFHR3 TMOD2 GMPPB AKR1B10 RPS6KA1 COL6A1 GALNT12 CILP PADI2 ADH1B DNAH3 PHYKPL NQO1 GLTP ABRAXAS1 A2M CA12 S100A6 MT1X SERPINA7 FUCA1 TSPAN4 ATP5ME AHSG SIAE PDCD4 SSPN RBP4 PON3 C2orf72 TTC39A ANK2 DOP1B ST6GALNAC1 SOAT1 SERPIND1 AKR1B1 CADM3 AMBP SCAMP1 SCIN ACSF2 NOMO1 ITGA3 EPS8L1 SLC35A1 CKB GPD1L RAB27A ORM2 CPLX2 CAV1 TMT1A DCHS2 QSOX1 SLC39A11 INSR SERPINA5 FABP1
Column: CTM2-14-e1587-s006.xlsx-Sheet1-LM1-LM3_vs_N4-N6

Genes (124): EVPL BCAS1 AP4B1 CDC50A VILL SST SULT2B1 RPS4Y1 WARS2 CFDP1 AGR2 ATP1B1 GPNMB TSPAN3 TPSAB1 PI16 CCDC61 CHGB HFE PCSK1N S100P NANS CDH13 ACP6 ST6GALNAC1 CDC50B MUC2 NQO1 ACAN PCSK1 LAMP1 F9 NQO2 SLC1A5 SLC39A14 SLC26A6 HDGFL2 MFGE8 PLLP SLC44A2 CPE GALNT3 CCDC178 TMX4 GOLIM4 HAPLN1 NOMO1 CAPG TGOLN2 COL28A1 KRT19 MT1E CRYM REG4 RBMXL1 TSPAN7 SPINK4 CFHR5 ABO PTMS HMGB2 CALR ORM2 FAM3D PLAC9 SLC35A1 B3GALT5 ICAM3 PCK1 CHGA DNMT1 RPGRIP1 GNE SIAE MFAP4 JTB ITIH1 RAB3D PAM HLA-DRB4 CD46 B3GNT6 ZG16 MRI1 MT1X SLC4A4 CST3 YIPF6 CD5L TMED3 PADI2 RIPK1 GGT5 B3GNT7 SERPING1 B3GNT3 HSP90B1 ADH1B TMC4 PDGFRB CEACAM7 PTPN12 ORM1 MUC12 CEACAM5 TTC39A GSTA1 PLXDC2 ATP2C2 GOLM1 CLIC6 ELAPOR1 PCBD2 EIF3D ENPP4 C19orf33 WFDC2 NXPE1 CGREF1 SEL1L3 SRSF5 SOAT1 CA1 KCTD14
Column: CTM2-14-e1587-s006.xlsx-Sheet1-LM1-LM3_vs_T1-T3

Paper: PMC10875708
